Gene lists read by software from the paper's tables and supplementary files (Rummagene). Names were converted to human gene symbols, whatever the organism studied; row order is not kept.

Genes (5): EGFR, HSP90AA1, HSP90AB1, MCM2, XPO1
Column: main.nxml--Gene
Caption: including APP, NTRK1, EGFR, HSP90AA1, CUL3, XPO1, HSP90AB1, TP53, MCM2, and FN1 (Fig. 6B, **Table 3**)  Top 10 core proteins and their docking energy with 17β-estradiol (KJ/mol)NTRK1FN1APPCUL3TP53

Genes (5): APP, CUL3, FN1, NTRK1, TP53
Column: main.nxml--Gene_1
Caption: including APP, NTRK1, EGFR, HSP90AA1, CUL3, XPO1, HSP90AB1, TP53, MCM2, and FN1 (Fig. 6B, **Table 3**)  Top 10 core proteins and their docking energy with 17β-estradiol (KJ/mol)NTRK1FN1APPCUL3TP53

Paper: PMC9309573
